Source: Rummagene, which extracts columns of genes from supplementary tables. Genes are given as human symbols even where the study used another organism, and not in the table's order.

Genes (8): ATM, RAD50, RNF168, LIG4, PRKDC, NBN, DCLRE1C, MRE11
Column: gm268.nxml--Gene
Caption: was the first reported syndrome with extreme clinical (life-threatening radiotherapy toxicity) and cellular radiosensitivity [**4**]  Genes involved in human radiosensitivity identified from syndromesATMMRE11LIG4NBNRAD50RNF168DCLRE1CPRKDCSMCL1A and SMC3

Paper: PMC3238178
